Source: Rummagene, which extracts columns of genes from supplementary tables. Genes are given as human symbols even where the study used another organism, and not in the table's order.

Genes (5): ACE2, B2M, GAPDH, HMBS, HPRT1
Column: 12864_2022_Article_8830.nxml--Gene_symbol
Caption: Regarding tissue type and developmental stage, Tables 4 and **5**  Expression stability values of candidate reference genes according to developmental stage18SB2Mβ-actinHPRT1GAPDHHMBS

Paper: PMC9374586
